Paper: PMC4312029
Gene lists read by software from the paper's tables and supplementary files (Rummagene). Names were converted to human gene symbols, whatever the organism studied; row order is not kept.

Column: pone.0116845.pdf-0-Gene
Genes (9): C1QBP CFTR HAS1 MAP4K2 RAF1 TNFRSF10A TNFRSF13B TNFRSF21 TRAF4

Column: pone.0116845.pdf-3-Gene
Genes (10): ABCA9 BRD2 DMGDH EYA2 IQGAP2 KIF13A SDK2 STON1 SYTL2 TOGARAM2

Column: pone.0116845.s010.docx-0-Gene; pone.0116845.s009.docx-0-Gene
Caption: amplicon resequencing: TNFRSF13B, TRAF4, RAF1, MAP4K2, TNFRSF10A, HAS1, IL12RB and C1QPB (Table 1 and **S5 Table**)  Immune function and autoimmune disease associations of 24 candidate genes selected for deep amplicon resequencing.Immunologically important genes downloaded from Gene Ontology (http://wiki.geneontology.org/index.php/Immunology) and used as a guide to select genes in immune mediated pathways for the candidate gene resequencing study. Immune functional information collected from NCBI (http://www.ncbi.nlm.nih.gov/gene/), T1Dbase (http://t1dbase.org) and Online Mendelian Inheritance in Man (OMIM; http://www.ncbi.nlm.nih.gov/omim) websites. Association with autoimmune diseases at the genome-wide level gathered from the Catalog of Published Genome Wide Association Studies (http://www.genome.gov/).(DOCX)  Click here for additional data file
Genes (24): ACOT8 ARHGAP25 C1QBP CD180 CD1C CERK CRLF3 EBI3 EPAS1 GRM4 HAS1 IFNW1 IKZF3 IL12RB1 KCNJ16 MALT1 MAP4K2 NLRC4 RAF1 TNFRSF10A TNFRSF13B TNFRSF21 TRAF4 TULP1
